Source: Rummagene, which extracts columns of genes from supplementary tables. Genes are given as human symbols even where the study used another organism, and not in the table's order.

Genes (8): MFSD8 CLN5 CLN8 TPP1 PPT1 CLN6 CLN3 CTSD
Column: v1.xml-Table_1-Gene

Paper: PMC3979348
